Gene lists read by software from the paper's tables and supplementary files (Rummagene). Names were converted to human gene symbols, whatever the organism studied; row order is not kept.

Genes (45): IFI30, IRF8, PTGS2, IFIH1, PTGS1, IRF7, JUNB, OAS2, TNF, IFIT1, NFKB2, IFI35, OAS3, IFI44, IFIT2, IFITM1, IFI6, RELB, CXCL8, OASL, IFIT3, IFI16, IFIT5, IFI44L, IFITM3, MX1, IRF2, JCHAIN, FOS, FOSB, IFI27L1, IFIT1B, IFI27, IFI27L2, IFITM2, JUN, OAS1, MX2, JUND, RELA, GBP1, FOSL2, NFKB1, IL1B, REL
Column: mmc1.xlsx-DEG_HRV_RMSSD-Gene; mmc1.xlsx-DEG_HRV_SDNN-Gene

Paper: PMC12269515
